Paper: PMC7422625
Source: Rummagene, which extracts columns of genes from supplementary tables. Genes are given as human symbols even where the study used another organism, and not in the table's order.

Column: bgz193_suppl_datasets.xlsx-S4_miR-8080_target_genes-Unnamed_1
Caption: related to metabolisms, oxidation–reduction reactions and endoplasmic reticulum (ER) stress (Supplementary Figure S6A and **dataset S1**)  Click here for additional data file
Genes (71): ACSS1, ACVRL1, ADAM11, AKAP19, ANKS4B, ARL10, ASB11, B3GALT5, CHRM2, CLEC2D, CLXN, COL5A1, COL9A2, DSEL, EBF3, EBF4, ERVV-1, ESPNL, FAM3B, FBXO40, GALNT10, GJA1, GLIPR1, HOXD13, IGF1R, IGFBPL1, ITGB3, KCNAB1, KCNC1, KCNC4, KCNK6, KLF8, KLHL1, KLK10, MARVELD1, MEX3A, MMP11, NDRG1, NETO1, NKX3-1, OLFM2, OSMR, PCDHGA11, PHEX, PKDREJ, PLCXD3, PTCHD4, PTGFR, PTPRR, RGS1, RNF112, RNF217, RSPO4, RTL8B, RTN1, SFTPB, SH3PXD2A, SIGLEC1, SLC6A19, SLCO3A1, SLFN13, SSTR2, SYT10, THBS1, TMEM220, TRABD2A, TSPAN18, UNC5C, WNT7B, WT1, ZCCHC18
